Paper: PMC11383936
Source: Rummagene, which extracts columns of genes from supplementary tables. Genes are given as human symbols even where the study used another organism, and not in the table's order.

Column: 41598_2024_Article_71738.nxml-Table_1-ANOVAF-value
Genes (15): CLEC3B CLU COL6A1 DAG1 FAM3C GPI H4C1 IGFBP4 MMP2 OLFML3 PGAM1 PLXNB2 SPTAN1 TKT VSTM2B

Column: 41598_2024_Article_71738.nxml-Table_1-Unnamed_3
Genes (14): CD44 CLU CNTN1 GALNT10 GALNT2 GSN H2BC15 HPRT1 IGFBP4 ISLR OLFML3 PGLS SPON1 VIM

Column: 41598_2024_71738_MOESM3_ESM.xlsx-Supplementary_Table_S2-Gene_names
Genes (1965): A1BG A2M A2ML1 A4GALT AARS1 ABAT ABCA2 ABHD12B ABHD14A ABHD14B ABI3BP ACAN ACAT2 ACE ACHE ACLY ACO2 ACOT7 ACP1 ACP2 ACP3 ACSL6 ACTBL2 ACTG1 ACTN1 ACTN4 ACTR1A ACTR2 ACTR3 ACVR1B ACYP1 ACYP2 ADA2 ADAM10 ADAM11 ADAM15 ADAM17 ADAM22 ADAM23 ADAM9 ADAMDEC1 ADAMTS1 ADAMTS13 ADAMTS2 ADAMTS4 ADAMTS8 ADAMTSL2 ADAMTSL4 ADCYAP1 ADD1 ADD2 ADD3 ADGRL1 ADH5 ADIPOQ ADM ADSL AEBP1 AFM AFP AGA AGAP2 AGK AGRN AGT AHCY AHNAK AHNAK2 AHSA1 AHSG AJAP1 AK1 AK2 AKAP12 AKR1A1 AKR1B1 AKR7A2 ALAD ALB ALCAM ALDH16A1 ALDH1A1 ALDH1A2 ALDH1L1 ALDH2 ALDH4A1 ALDH5A1 ALDH7A1 ALDH9A1 ALDOA ALDOC AMBP AMPH ANG ANGPTL2 ANGPTL4 ANGPTL7 ANK1 ANK2 ANP32A ANPEP ANTXR1 ANXA1 ANXA11 ANXA5 ANXA6 ANXA7 AOC3 AP1B1 AP1M1 AP2A1 AP2A2 AP2B1 AP2M1 APCS APEH APEX1 APLP1 APLP2 APMAP APOA1 APOA2 APOA4 APOB APOC1 APOC3 APOD APOE APOF APOH APOL1 APOM APP APRT AQP1 ARHGAP4 ARHGDIA ARHGDIB ARL3 ARMH4 ARPC1B ARPC2 ARSA ARSB ART3 ASAH1 ASPH ASPRV1 ASRGL1 ASTN1 ATF6B ATIC ATOX1 ATP1A1 ATP1A2 ATP1A3 ATP1B1 ATP1B3 ATP2A2 ATP2B2 ATP2B3 ATP2B4 ATP5F1A ATP5F1B ATP5PB ATP5PO ATP6AP1 ATP6AP2 ATP6V0A1 ATP6V1A ATP6V1B2 ATP6V1D ATP6V1E1 ATRN ATRNL1 AXL AZGP1 B2M B3GALNT1 B3GAT3 B3GNT2 B3GNT8 B3GNT9 B4GALNT1 B4GALNT4 B4GALT1 B4GALT3 B4GAT1 BACE1 BASP1 BAX BCAM BCAN BCHE BDH2 BGN BID BIN1 BLMH BLVRA BLVRB BMP1 BMP6 BMP7 BMPR2 BOC BPGM BPIFA1 BPNT1 BPNT2 BRINP1 BSG BST1 BTBD17 BTD C11orf87 C16orf89 C1QA C1QB C1QC C1QL1 C1QL3 C1QTNF1 C1QTNF4 C1QTNF5 C1R C1RL C1S C1orf56 C2 C3 C4A C4B C4BPA C4BPB C5 C6 C7 C8A C8B C8G C9 CA1 CA10 CA11 CA14 CA2 CA3 CA4 CAB39 CACHD1 CACNA2D1 CACNA2D2 CACNA2D3 CACYBP CADM1 CADM2 CADM3 CADM4 CALB1 CALB2 CALML5 CALR CALU CALY CAMK2A CAMK2B CAMK2G CAMK4 CAMP CAND1 CANT1 CANX CAP1 CAP2 CAPG CAPN1 CAPN2 CAPS CAPZA1 CAPZA2 CAPZB CARTPT CASP14 CAST CAT CBLN1 CBLN3 CBLN4 CBR1 CBX3 CCDC126 CCER2 CCK CCL14 CCL18 CCN2 CCS CCT2 CCT3 CCT4 CCT5 CCT6A CCT7 CCT8 CD109 CD14 CD163 CD200 CD248 CD276 CD300A CD320 CD44 CD55 CD59 CD5L CD81 CD82 CD84 CD9 CD93 CD99 CD99L2 CDC37 CDC42 CDH1 CDH10 CDH11 CDH12 CDH13 CDH15 CDH2 CDH20 CDH22 CDH23 CDH4 CDH5 CDH6 CDH7 CDH8 CDH9 CDHR1 CDSN CEL CELSR2 CEMIP CEND1 CENPE CETP CFAP44 CFB CFD CFH CFHR1 CFHR2 CFHR3 CFI CFL1 CFP CGREF1 CHAD CHADL CHGA CHGB CHI3L1 CHI3L2 CHID1 CHIT1 CHL1 CHMP4B CHRD CHRDL1 CHST1 CHST10 CHST14 CHST15 CHST3 CHST6 CHST8 CILP CKB CKM CKMT1A CLDN11 CLEC11A CLEC3B CLIC1 CLIC4 CLIC6 CLN5 CLSTN1 CLSTN2 CLSTN3 CLTB CLTC CLU CLUL1 CMBL CMPK1 CNDP1 CNDP2 CNN2 CNP CNTFR CNTN1 CNTN2 CNTN3 CNTN4 CNTN5 CNTN6 CNTNAP2 CNTNAP4 CNTNAP5 COCH COL11A1 COL12A1 COL14A1 COL15A1 COL16A1 COL18A1 COL1A1 COL1A2 COL21A1 COL28A1 COL3A1 COL4A2 COL5A1 COL5A2 COL5A3 COL6A1 COL6A2 COL6A3 COL6A6 COLEC12 COMP COPB2 CORO1A CORO1C CORO7 COTL1 COX4I1 CP CPAMD8 CPB1 CPB2 CPD CPE CPM CPN1 CPN2 CPNE3 CPPED1 CPQ CPVL CPXM1 CPXM2 CRABP1 CRB2 CREG1 CRELD1 CRHBP CRIM1 CRIP2 CRISP3 CRK CRLF1 CRMP1 CRTAC1 CRYAB CRYGD CRYL1 CRYM CRYZ CS CSF1 CSF1R CSMD1 CSMD2 CSPG4 CSPG5 CSRP1 CST1 CST3 CST6 CSTA CSTB CTBP1 CTBS CTNNB1 CTSA CTSB CTSC CTSD CTSF CTSG CTSH CTSL CTSO CTSS CTSZ CTTN CUTA CXADR CXCL10 CXCL12 CXCL16 CXCL8 CYBB CYCS CYRIB CYTL1 DAG1 DARS1 DAZAP1 DBH DBI DBNL DCBLD1 DCC DCHS1 DCLK1 DCN DCTN1 DCTN2 DDAH1 DDAH2 DDB1 DDR1 DDX17 DDX39B DECR1 DGCR2 DHX9 DIPK1C DIPK2B DKK3 DLD DLK2 DMBT1 DMKN DMTN DNAH8 DNAJA1 DNAJB11 DNAJC3 DNASE2 DNER DNM1 DNPEP DNPH1 DPP10 DPP3 DPP4 DPP6 DPP7 DPYSL2 DPYSL3 DPYSL4 DPYSL5 DRAXIN DSC1 DSC2 DSC3 DSCAM DSG1 DSG2 DSP DST DSTN DTD1 DYNC1H1 DYNC2H1 DYNLL2 ECHS1 ECM1 ECM2 EDIL3 EDN3 EEF1A2 EEF1B2 EEF1D EEF1G EEF2 EFCAB14 EFEMP1 EFEMP2 EFNA1 EFNA3 EFNB1 EFNB2 EFNB3 EGFLAM EGFR EHD1 EIF2S1 EIF4A1 EIF4A2 EIF6 ELANE ELAVL1 ELN EMILIN1 EMILIN2 EMILIN3 ENDOD1 ENG ENO1 ENO2 ENOPH1 ENPP2 ENPP4 ENPP5 ENPP6 ENTPD6 EPB41 EPB41L2 EPB41L3 EPB42 EPDR1 EPHA10 EPHA4 EPHA5 EPHA6 EPHA7 EPHB1 EPHB2 EPHB3 EPHB6 EPHX1 EPX ERAP1 ERAP2 ERBB3 ERP44 ESAM ESD ETFA EXT1 EXT2 EXTL2 EXTL3 EZR F10 F11 F12 F13A1 F13B F2 F5 F9 FABP3 FABP5 FABP7 FAH FAM171A1 FAM20B FAM20C FAM234A FAM234B FAM3A FAM3C FAP FASN FAT1 FAT2 FAT3 FBLN1 FBLN2 FBLN5 FBLN7 FBN1 FBP1 FBXO2 FCGBP FCGR2A FCGR3A FCN1 FCN2 FCN3 FDPS FERMT3 FETUB FGA FGB FGFBP3 FGFR1 FGFR2 FGFR3 FGG FGL2 FH FHL1 FKBP1A FKRP FLG FLG2 FLNA FLNB FLNC FLOT1 FLOT2 FLRT1 FLRT2 FLRT3 FMOD FN1 FNDC1 FOLR1 FOLR2 FRAS1 FREM2 FRRS1L FRZB FSCN1 FSTL1 FSTL3 FSTL4 FSTL5 FTH1 FTL FUBP1 FUCA1 FUCA2 FUS FUT1 FUT8 FXYD1 FZD6 FZD9 G6PD GAA GAL3ST4 GALC GALK1 GALNS GALNT1 GALNT10 GALNT11 GALNT13 GALNT15 GALNT16 GALNT17 GALNT18 GALNT2 GALNT5 GALNT6 GALNT7 GANAB GAP43 GAPDH GAS6 GASK1A GASK1B GBA1 GBP1 GBP2 GBP4 GC GCLC GDA GDF11 GDI1 GDI2 GET3 GFAP GFM2 GFRA2 GGCT GGH GGT7 GIMAP4 GLA GLB1 GLB1L GLDN GLG1 GLIPR2 GLO1 GLOD4 GLRX GLUL GM2A GMFB GNAI1 GNAI2 GNAO1 GNAS GNB1 GNPDA1 GNPTG GNS GOLIM4 GOLM1 GOLM2 GOT1 GOT2 GPC1 GPC2 GPC4 GPC5 GPC6 GPI GPLD1 GPM6A GPNMB GPR37 GPR37L1 GPX3 GPX4 GRB2 GRHPR GRIA2 GRIA4 GRN GSN GSR GSS GSTK1 GSTM2 GSTM3 GSTO1 GSTP1 GUSB H1-0 H1-2 H1-3 H1-5 H3C1 H3C15 H4C1 H6PD HABP2 HADHA HADHB HAGH HAPLN1 HAPLN2 HAPLN3 HARS1 HAVCR2 HBA1 HBB HBD HBG1 HBG2 HCLS1 HDGF HDGFL3 HDHD2 HEBP1 HEBP2 HEG1 HEPACAM HEXA HEXB HGFAC HINT1 HK1 HLA-A HLA-B HLA-C HLA-DRA HLA-DRB1 HMCN1 HMGB1 HMGB2 HMGN1 HNRNPA2B1 HNRNPA3 HNRNPAB HNRNPD HNRNPF HNRNPK HNRNPL HNRNPM HNRNPR HNRNPU HP HPR HPRT1 HPX HRG HRNR HS6ST1 HS6ST3 HSP90AA1 HSP90AB1 HSP90B1 HSPA12A HSPA13 HSPA1A HSPA2 HSPA4 HSPA5 HSPA8 HSPA9 HSPB1 HSPD1 HSPE1 HSPG2 HSPH1 HTRA1 HVCN1 HYAL1 HYOU1 ICAM1 ICAM2 ICAM3 ICAM5 ICOSLG IDH1 IDH2 IDS IDUA IFI30 IFITM3 IFT172 IFT57 IFT81 IGDCC4 IGF2 IGF2R IGFALS IGFBP1 IGFBP2 IGFBP3 IGFBP4 IGFBP5 IGFBP6 IGFBP7 IGFBPL1 IGL IGLL1 IGLL5 IGLON5 IGSF1 IGSF21 IGSF8 IL18BP IL1RAP IL6 IL6ST ILF2 ILF3 IMPA1 IMPG2 INA INAFM2 INHBB IPO5 IQGAP1 IRGQ ISG15 ISG20 ISLR ISLR2 ITGAM ITGB2 ITGB4 ITGBL1 ITIH1 ITIH2 ITIH3 ITIH4 ITIH5 ITM2B ITM2C JAG1 JAM2 JAM3 JUP KARS1 KBTBD11 KCNJ13 KCTD12 KDM4C KDR KHSRP KIAA0319 KIAA0319L KIAA1549L KIF20B KIF5B KIT KLK10 KLK11 KLK6 KLKB1 KNG1 KPNB1 KPRP KRT1 KRT10 KRT14 KRT16 KRT17 KRT18 KRT19 KRT2 KRT31 KRT33B KRT34 KRT36 KRT4 KRT5 KRT6A KRT6C KRT72 KRT75 KRT77 KRT78 KRT79 KRT8 KRT80 KRT82 KRT84 KRT85 KRT9 L1CAM LAIR1 LAMA2 LAMA4 LAMA5 LAMB1 LAMB2 LAMC1 LAMC3 LAMP1 LAMP2 LANCL1 LAP3 LASP1 LAYN LBP LCAT LCN1 LCN2 LCP1 LDHA LDHB LDLR LEFTY2 LFNG LGALS1 LGALS3 LGALS3BP LGALS7 LGI1 LGI3 LGMN LHPP LILRA1 LILRA2 LILRB4 LINGO1 LINGO2 LINGO3 LIPA LIPG LMAN1 LMAN2 LMNA LMNB1 LOC102724971 LOX LOXL1 LOXL3 LPA LRFN2 LRG1 LRIG1 LRIG2 LRP1 LRP11 LRP1B LRP2 LRP4 LRP8 LRR1 LRRC4B LRRN1 LRRTM1 LRRTM2 LRTM2 LRTM3 LSAMP LSP1 LSR LTA4H LTBP1 LTBP2 LTBP3 LTBP4 LTF LUM LY6H LY75 LYNX1 LYPLA1 LYVE1 LYZ MACROH2A1 MACROH2A2 MAG MAMDC2 MAN1A1 MAN1A2 MAN1B1 MAN1C1 MAN2A1 MAN2A2 MAN2B1 MAN2B2 MANBA MANEAL MANSC1 MAP1A MAP1B MAP2 MAP4 MAP6 MAPK1 MAPRE2 MAPRE3 MAPT MARCKS MARCKSL1 MARCO MASP1 MASP2 MAT2A MAT2B MATN2 MATN3 MB MBL2 MBP MCAM MCFD2 MDGA1 MDGA2 MDH1 MDH2 MDK ME1 MEGF10 MEGF8 MELTF MERTK MET METRN METRNL MFAP4 MFGE8 MFNG MFRP MGAT1 MGAT2 MGAT3 MGAT5 MGP MIA3 MIF MINPP1 MLEC MMP14 MMP17 MMP2 MMP3 MMP9 MMRN2 MNDA MOG MOXD1 MPI MPO MRC1 MRC2 MSLN MSN MST1 MSTN MT-CO2 MTHFD1 MTPN MUC16 MUC5AC MUC5B MX1 MXRA7 MXRA8 MYADM MYDGF MYH10 MYH14 MYH9 MYL6 MYO1G MYOC MYRF NAGA NAGK NAGLU NAMPT NAP1L1 NAP1L4 NAPRT NAXD NAXE NBL1 NCAM1 NCAM2 NCAN NCCRP1 NCDN NCKAP1 NCR3LG1 NCSTN NDRG1 NDRG2 NDRG4 NDST1 NDUFA12 NDUFA13 NDUFS1 NDUFS3 NECTIN1 NECTIN2 NECTIN3 NEFH NEFL NEFM NEGR1 NELL1 NELL2 NENF NEO1 NETO1 NEU1 NFASC NHERF1 NHLRC3 NICOL1 NID1 NID2 NIF3L1 NIT2 NLGN1 NLGN2 NLGN3 NME3 NNT NONO NOTCH1 NOTCH2 NOTCH3 NPC2 NPDC1 NPEPPS NPM1 NPPC NPTX1 NPTX2 NPTXR NQO1 NQO2 NRCAM NRGN NRN1 NRP1 NRP2 NRXN1 NRXN2 NRXN3 NSF NSFL1C NT5E NTM NTNG1 NTRK2 NTRK3 NTS NUCB1 NUCKS1 NUCLEOLIN NUDC NUDT5 NUMA1 NUTF2 NXPH1 NXPH4 OAF OAS3 OGDH OGN OLFM1 OLFM2 OLFML1 OLFML2A OLFML2B OLFML3 OMD OMG OPCML ORM1 ORM2 OSCAR OSMR OTOF OTUB1 OXCT1 OXNAD1 OXR1 P4HB PACSIN1 PADI2 PAFAH1B1 PAFAH1B2 PAFAH1B3 PALM PAM PAMR1 PAPLN PAPPA2 PARK7 PARP1 PAXX PBXIP1 PCBP1 PCDH1 PCDH10 PCDH12 PCDH17 PCDH19 PCDH7 PCDH8 PCDH9 PCDHA6 PCDHAC2 PCDHGA11 PCDHGC3 PCDHGC4 PCDHGC5 PCMT1 PCNA PCOLCE PCP4L1 PCSK1 PCSK1N PCSK2 PCSK9 PCYOX1 PDAP1 PDCD5 PDCD6 PDCD6IP PDGFA PDGFB PDGFD PDGFRB PDHA1 PDIA3 PDIA4 PDIA6 PDXK PDXP PDYN PEA15 PEBP1 PEBP4 PENK PEPD PFKL PFKM PFKP PFN1 PFN2 PGAM1 PGD PGK1 PGLS PGLYRP2 PGM1 PGM2 PGP PGRMC1 PHB2 PHGDH PHPT1 PHYHIP PI16 PIGR PIK3IP1 PILRA PITHD1 PITPNA PKD1 PKDCC PKM PKP1 PLA1A PLA2G15 PLBD2 PLCD1 PLD3 PLD4 PLEC PLEKHB1 PLG PLIN3 PLOD1 PLOD2 PLOD3 PLP1 PLS3 PLTP PLXDC1 PLXDC2 PLXNA1 PLXNA2 PLXNA3 PLXNA4 PLXNB1 PLXNB2 PLXNB3 PLXNC1 PLXND1 PNOC PNP PODN PODXL2 POF1B POFUT4 POMGNT1 PON1 PON2 POSTN PPA1 PPIA PPIB PPIC PPM1A PPP1CC PPP1R1B PPP1R7 PPP2R1A PPP3CA PPP5C PPT1 PRAP1 PRCP PRDX1 PRDX2 PRDX3 PRDX5 PRDX6 PRELP PREP PRG2 PRG4 PRKAR1A PRKAR1B PRKAR2B PRKCB PRKCSH PRKDC PRL PRNP PROC PROCR PROM1 PROS1 PROZ PRRT2 PRRT3 PSAP PSAT1 PSMA1 PSMA2 PSMA3 PSMA4 PSMA5 PSMA6 PSMB1 PSMB3 PSMB4 PSMB5 PSMC4 PSMD10 PSMD2 PSMD6 PSME1 PSME2 PTBP1 PTGDS PTGFRN PTK7 PTMA PTMS PTN PTPN11 PTPN6 PTPRC PTPRD PTPRF PTPRG PTPRJ PTPRK PTPRM PTPRN PTPRN2 PTPRO PTPRR PTPRS PTPRT PTPRZ1 PTX3 PURA PVALB PVR PXDN PYCARD PYGB PYGM PZP QDPR QPCT QSOX1 QSOX2 RAB10 RAB14 RAB1A RAB2A RAB7A RAC2 RACK1 RAD23A RAD23B RAN RAP1A RAP1GDS1 RARRES1 RARRES2 RARS1 RBBP7 RBP1 RBP3 RBP4 RCN1 RCN2 RDX RECK RELN RETN RFNG RGMA RGMB RGN RHOG RIDA RMDN3 RNASE1 RNASE2 RNASE3 RNASE4 RNASE6 RNASET2 RNF213 RNH1 RNPEP ROBO1 ROBO2 ROBO4 RPE RPL11 RPL18 RPL22 RPL3 RPL7 RPN2 RPS12 RPS13 RPS14 RPS18 RPS2 RPS20 RPS28 RPS3 RPS3A RPS6KA3 RSL1D1 RTBDN RTCB RTN1 RTN3 RTN4 RTN4R RTN4RL1 RTN4RL2 S100A10 S100A11 S100A13 S100A14 S100A16 S100A2 S100A4 S100A6 S100A7 S100A8 S100A9 S100B S100P SAA1 SAE1 SAMHD1 SASH3 SBSN SBSPON SCG2 SCG3 SCG5 SCGB2A1 SCIN SCN2B SCN3B SCPEP1 SCRG1 SCRN1 SCRN2 SCUBE1 SCUBE2 SDC1 SDC4 SDCBP SDF4 SDHB SDK1 SDK2 SEC22B SECTM1 SELENBP1 SELENOM SELENOP SELL SEMA3A SEMA3B SEMA3C SEMA3E SEMA3F SEMA3G SEMA4B SEMA4C SEMA4D SEMA5A SEMA6A SEMA6B SEMA6C SEMA6D SEMA7A SERBP1 SERPINA1 SERPINA10 SERPINA11 SERPINA3 SERPINA4 SERPINA5 SERPINA6 SERPINA7 SERPINB1 SERPINB12 SERPINB3 SERPINB4 SERPINB6 SERPINB9 SERPINC1 SERPIND1 SERPINE1 SERPINE2 SERPINF1 SERPINF2 SERPING1 SERPINH1 SERPINI1 SEZ6 SEZ6L SEZ6L2 SF3A1 SF3B3 SFRP1 SFRP4 SFTPD SGCE SGSH SH3BGRL SH3BGRL3 SH3GLB2 SHBG SHISA5 SHISA6 SHISA7 SIAE SIL1 SIRT2 SKP1 SLC12A2 SLC1A2 SLC20A2 SLC25A11 SLC25A12 SLC25A3 SLC25A6 SLC2A1 SLC38A10 SLC39A10 SLC39A12 SLC3A2 SLC4A1 SLC5A5 SLFN5 SLIT1 SLITRK1 SLITRK2 SLITRK3 SLITRK4 SLITRK5 SLPI SMOC1 SMPD1 SMPDL3A SMPDL3B SNCA SNCB SNCG SND1 SNED1 SNX1 SNX6 SOD1 SOD2 SOD3 SORCS1 SORCS3 SORD SORL1 SORT1 SPARC SPARCL1 SPEN SPINK6 SPINT1 SPINT2 SPOCK1 SPOCK2 SPOCK3 SPON1 SPP1 SPP2 SPRING1 SPRN SPRR1B SPTA1 SPTAN1 SPTB SPTBN1 SRGN SRI SRPX SRSF1 SSB SSC5D SST ST3GAL1 ST3GAL6 ST6GAL2 ST6GALNAC1 ST6GALNAC5 ST8SIA2 ST8SIA3 ST8SIA5 STAB1 STAT1 STC1 STIP1 STMN1 STOM STX12 STX1A STX1B STX7 STXBP1 SUGT1 SULF1 SULF2 SUMF2 SUSD5 SVEP1 SYN1 SYN2 SYNCRIP SYNE2 SYNGR3 SYP SYT1 TAC3 TAFA1 TAFA2 TAFA5 TAGLN TAGLN2 TAGLN3 TALDO1 TBCA TBCB TCN2 TCP1 TENM1 TENM3 TENM4 TF TFRC TGFB2 TGFBI TGFBR3 TGM1 TGM2 TGM3 TGOLN2 THBS1 THBS2 THBS4 THSD7A THY1 TIE1 TIMP1 TIMP2 TIMP4 TKT TLN1 TLN2 TMED10 TMED4 TMED7 TMEM132A TMEM132B TMEM132C TMEM132D TMEM132E TMEM198 TMEM248 TMEM25 TMEM59L TMPO TMPRSS5 TMSB4X TMT1A TNC TNFAIP6 TNFRSF1A TNFRSF21 TNFRSF6B TNR TNXB TOMM20 TPBG TPD52L2 TPI1 TPM1 TPM2 TPM4 TPP1 TPPP TPPP3 TPT1 TREM2 TRHDE TRIL TRIM28 TRPC5 TSG101 TSKU TSN TSPAN4 TSTD1 TTN TTR TUBA4A TUBB TUBB2A TUBB3 TUBB4A TUBB4B TUBB8 TUFM TWF2 TWSG1 TXN TXNDC5 TXNRD1 TYMP TYRO3 UBA1 UBE2K UBE2L3 UBE2M UBE2V2 UCHL1 UGP2 UNC5C UNC5D UQCRC1 UQCRC2 UQCRH USP14 USP5 VAPA VASN VAT1 VCAM1 VCAN VCL VCP VDAC1 VDAC3 VGF VIM VLDLR VMO1 VPS26B VPS35 VSIG4 VSNL1 VSTM2A VSTM2B VTN VWA1 VWA7 VWC2 VWF WARS1 WBP2 WDR1 WFDC1 WFDC2 WFIKKN2 WNT6 WSCD1 XPNPEP1 XRCC5 XRCC6 XXYLT1 XYLT1 YARS1 YBX1 YKT6 YME1L1 YWHAB YWHAE YWHAG YWHAH YWHAQ YWHAZ ZFYVE27 ZP2 ZYX

Column: 41598_2024_71738_MOESM4_ESM.xlsx-DEPs_MBL_HC-Unnamed_4
Genes (248): A1BG ABHD12B ACAN ACTG1 ADAM22 AGT AJAP1 AKR1A1 ALDOC ANXA2 APCS APLP1 APOB APOC3 APOE APOL1 APP ATP1A2 ATP2B2 ATP5F1A ATP5F1B ATP6AP1 AZGP1 B2M B4GAT1 BCAN BLVRB BPNT2 C16orf89 C3 C4B C4BPA CA11 CADM3 CADM4 CARTPT CAT CD109 CD14 CD44 CD5L CDH13 CDH2 CDH6 CFHR2 CFL1 CGREF1 CHGB CHI3L2 CHL1 CKB CLEC3B CLSTN1 CLSTN3 CLTC CLU CNDP2 CNP CNTN1 CNTNAP2 CNTNAP4 COL14A1 COL1A1 COL6A1 COLEC12 CPN1 CPN2 CRTAC1 CSF1R CSPG5 CST3 CTSH CTSO CUTA DAG1 DDAH2 DIPK1C DPYSL2 DPYSL3 DST EFEMP2 ENO1 ENO2 EPHA4 FAM3C FBLN5 FLNA FSCN1 FSTL1 GALC GALNT10 GALNT2 GAPDH GASK1B GDI2 GFAP GFRA2 GLG1 GLOD4 GM2A GNAO1 GOLIM4 GPC1 GPI GSN GSTM3 GSTO1 H1-3 H2AZ2 H2BC15 H3-3B H4C1 HGFAC HNRNPA2B1 HP HPRT1 HS6ST3 HSP90AA1 HSP90AB1 HSPA1A HSPA8 HVCN1 ICAM5 IDH1 IGFALS IGFBP4 IGFBP5 IGFBPL1 JUP KRT17 L1CAM LINGO1 LMAN2 LRP8 MAP1B MASP1 MEGF8 METRN MMP2 NBL1 NCAM1 NCAN NDRG2 NELL2 NEO1 NLGN1 NLGN2 NME1-NME2 NPM1 NRCAM NRXN1 NRXN2 NRXN3 NSF NTM NUCKS1 NXPH4 OGN OLFM2 OLFML3 OPCML PAM PARK7 PCDH9 PCDHGC3 PCOLCE PCSK1N PENK PGAM1 PGD PGK1 PGM1 PI16 PIK3IP1 PKM PLD3 PLD4 PLEC PLP1 PLTP PLXDC2 PLXNA3 PLXNB2 PNOC PNP POMGNT1 PPIA PPIB PRDX1 PRDX2 PRDX6 PTGDS PTMS PTN PTPRR PTPRS PTPRZ1 RAN RGMA RNASE1 RNASE4 SCG2 SCG3 SCN3B SDF4 SELENBP1 SEMA6A SEMA7A SERPINE2 SGSH SLC25A6 SLIT1 SMPDL3B SORCS3 SPARCL1 SPINT2 SPON1 SPTA1 SPTAN1 SPTB SPTBN1 SST ST6GAL2 STXBP1 SUMO3 TAFA5 TALDO1 TF THBS1 TIMP1 TIMP2 TKT TNFRSF21 TPI1 TPM3 TPPP3 TUBA4A VASN VGF VIM VSTM2A VSTM2B WFDC2 XXYLT1 YWHAE YWHAG YWHAQ YWHAZ

Column: 41598_2024_71738_MOESM5_ESM.xlsx-DEPs_list_Group4_HC-Unnamed_4
Genes (332): A1BG ACAN ACTG1 ADAM22 ADGRB2 AGRN AHCY AHNAK2 AHSG AJAP1 ALAD ALDOA ALDOC ANP32A ANXA2 ANXA6 AP2B1 APCS APLP1 APLP2 APOB APOC3 APOE APP ATP1B1 ATP5F1A ATP6AP1 ATP6AP2 AXL AZGP1 B2M BCAN BCHE BLVRB BPNT2 BTD C16orf89 C1S C3 C4B C4BPA CA1 CA10 CA11 CA2 CACHD1 CADM2 CADM3 CADM4 CALM2 CAMK2A CARTPT CAT CBR1 CCN2 CD109 CD14 CD44 CD59 CD5L CDH13 CDH2 CDH6 CEL CGREF1 CHGB CHL1 CHST6 CKB CLDN11 CLEC3B CLSTN1 CLSTN3 CLTC CLU CNDP2 CNP CNTN1 CNTN3 CNTNAP2 CNTNAP4 COL1A1 COL1A2 COL5A1 COL6A1 COLEC12 CPN2 CRTAC1 CSF1R CSPG5 CST3 CTSH CTSO CUTA CXADR CYTL1 DAG1 DDAH1 DDAH2 DEFA3 DNER DPYSL2 ECM1 ECM2 EEF2 EFEMP2 EFNB3 ENO1 ENO2 EPB42 EXT2 EXTL2 EZR FAM3C FBLN2 FBLN5 FKBP1A FLG2 FLNA FRRS1L FSCN1 FSTL1 GAA GALC GALNT10 GALNT2 GAPDH GBP2 GDI2 GFAP GFRA2 GLOD4 GM2A GNAO1 GNB1 GOLIM4 GPC1 GPC2 GPI GPR37L1 GSS GSTM3 GSTO1 GSTP1 H1-3 H2AZ2 H2BC15 H3-3B H4C1 HAGH HBB HBD HNRNPA2B1 HP HPRT1 HS6ST3 HSP90AA1 HSP90AB1 HSPA1A HSPA2 HSPA5 HSPA6 HSPA8 HSPB1 HTRA1 HVCN1 HYOU1 ICAM5 IDH1 IFITM3 IGFALS IGFBP4 IGFBP5 ISLR KIAA1549L KRT17 L1CAM LCAT LDHB LFNG LHPP LINGO1 LMAN2 LRP8 LSAMP LY6H LYVE1 MAN1B1 MAP1B MASP1 MBP MDH2 MEGF8 METRN MMP2 NBL1 NCAM1 NCAN NDRG2 NELL2 NEO1 NLGN1 NLGN2 NPPC NRCAM NRXN1 NRXN2 NRXN3 NSF NTM NUCKS1 NXPH4 OGN OLFM2 OLFML3 OPCML PAM PARK7 PCDH9 PCDHGC3 PCOLCE PCSK1N PENK PFN2 PGAM1 PGD PGK1 PGM1 PI16 PIK3IP1 PKM PLD3 PLP1 PLTP PLXDC2 PLXNB2 PNOC PNP POMGNT1 PPIA PPIC PPP3CA PRDX1 PRDX2 PRDX6 PSMA4 PTMS PTN PTPRF PTPRR PTPRS PTPRZ1 PYGB QDPR RAB1A RAN RARRES2 RGMA RIDA RNASE1 RNASE4 RNH1 RTN4R S100A11 SAA4 SCG2 SCG3 SCN3B SDF4 SELENBP1 SEMA3G SEMA6A SEMA7A SERPINB1 SERPINE2 SERPINI1 SFRP1 SKP1 SLC25A6 SLIT1 SLITRK1 SMPDL3B SORCS3 SPARC SPARCL1 SPINT2 SPOCK1 SPON1 SPP1 SPTA1 SPTAN1 SPTB SPTBN1 SRI SST ST13 ST6GAL2 STXBP1 SUMO3 SUSD5 TAFA5 TALDO1 TF TGOLN2 THBS1 TIMP1 TIMP2 TKT TMEM132A TNFRSF21 TNXB TPI1 TPM3 TPM4 TPPP TPPP3 TREM2 TUBA1A UBA1 UNC5D VASN VGF VIM VSTM2A VSTM2B WFDC2 WFIKKN2 XXYLT1 YWHAE YWHAG YWHAQ YWHAZ

Column: 41598_2024_71738_MOESM5_ESM.xlsx-DEPs_list_Group3_HC-Unnamed_4
Genes (293): ABHD12B ADAM22 ADAMTS8 ADGRB1 ADGRB2 ADGRL3 AHCY AJAP1 AK1 ALCAM AP2B1 APLP1 APLP2 APOB APOE APOL1 APP ATP6AP1 AXL AZGP1 B2M B3GNT2 B4GAT1 BCAN BCHE BPNT2 C16orf89 C1QB C1R C1RL C1S C4BPA C9 CA10 CA11 CACNA2D1 CADM1 CADM2 CADM3 CADM4 CARTPT CBLN3 CD109 CD44 CD59 CDH13 CDH2 CDH6 CDH8 CFHR2 CFL1 CGREF1 CHGA CHGB CHI3L2 CHL1 CHRD CKB CKMT1A CLEC3B CLTC CLU CNDP2 CNP CNTN1 CNTN4 CNTNAP2 CNTNAP4 COL18A1 CPB2 CPN2 CPPED1 CRTAC1 CRYAB CSF1 CSF1R CSPG5 CST3 CXADR DAG1 DDAH1 DIPK1C DKK3 DNER DPYSL2 DPYSL3 DST ECM1 ECM2 EFEMP1 EFEMP2 EFNB3 ENO1 ENO2 EPHA4 EXTL2 F9 FAM3C FBLN5 FBLN7 FGFR1 FLNA FRRS1L FRZB FSCN1 FSTL5 GALC GAS6 GDA GFRA2 GM2A GOLIM4 GOT1 GOT2 GPC1 GPC2 GPI GRIA4 GSN H1-3 H2AZ2 H2BC15 H3-3B H4C1 HABP2 HNRNPC HP HPRT1 HS6ST3 HSP90AA1 HSP90AB1 HSPA13 HSPA1A HSPA5 HSPA8 HVCN1 HYOU1 ICAM5 IFITM3 IGFBP4 IGFBP5 IGFBP6 IGLL5 ILF2 ISLR ITIH1 JUP KIAA1549L KRT17 KRT85 L1CAM LAMC3 LCAT LDHA LILRA1 LINGO1 LMAN2 LRP1 LRP8 LSAMP LUM LY6H MASP1 MDH2 MEGF8 METRN MMP2 MSTN MYH9 NAXE NBL1 NCAM1 NCAN NEGR1 NELL2 NEO1 NICOL1 NID2 NLGN1 NLGN2 NME1-NME2 NPM1 NPTXR NRCAM NRXN1 NRXN2 NRXN3 NSF NTM NUCKS1 NXPH4 OGN OLFM2 OLFML2A OLFML3 OPCML PAM PARK7 PCDH1 PCDH9 PCDHGC3 PCOLCE PCSK1N PENK PGAM1 PGD PGK1 PGM1 PI16 PIK3IP1 PKM PLD3 PLD4 PLEC PLXDC2 PLXNA1 PLXNA3 PLXNB2 PLXND1 PNP POMGNT1 PPIA PRDX1 PRDX2 PRDX6 PRNP PTMA PTMS PTN PTPRD PTPRG PTPRN2 PTPRR PTPRS PTPRZ1 RGMA ROBO1 RTN4R S100A4 SCG2 SCG3 SCN3B SCRG1 SDF4 SEMA6A SEMA6D SEMA7A SERPINF2 SERPINI1 SEZ6L SEZ6L2 SLC25A6 SLC39A10 SLIT1 SLITRK1 SMPDL3B SOD1 SOD3 SORCS3 SPARCL1 SPINT2 SPOCK1 SPON1 SPRR1B SPTAN1 SPTBN1 SSB SST ST6GAL2 ST8SIA3 SUSD5 TAFA5 TF TGFBI THBS2 TIMP2 TKT TMEM132D TNFRSF21 TNR TNXB TPI1 TPPP3 TUBA1A UBA1 VASN VGF VIM VSTM2A VSTM2B XXYLT1 YWHAG YWHAZ

Column: 41598_2024_71738_MOESM5_ESM.xlsx-DEPs_list_Group3_vs_Group4-Unnamed_4
Genes (29): ARPC4 C9 CD44 CHI3L2 COL18A1 COL6A1 COMP DCC DDAH2 DGCR2 DPP3 FCGR3A GAP43 GDI2 LBP MAP1B MAPK1 NAXE PAPLN PKM PLXND1 PTPRD RNH1 SHBG SPOCK2 ST6GAL2 TNR WDR1 WFIKKN2

Column: 41598_2024_71738_MOESM5_ESM.xlsx-DEPs_MBL_subgroup-Unnamed_4
Genes (16): ADAMTS4 APCS C9 CD44 COL18A1 CTSH CTSL GAP43 LGMN NEGR1 RBP4 SERPINB1 SHBG SORL1 SPOCK2 TNC

Column: 41598_2024_71738_MOESM6_ESM.xlsx-DEPs_LMS_vs_HC-Unnamed_4
Genes (297): A1BG ABHD12B ACAN ADAM22 ADGRL3 AGT AJAP1 ALB ALCAM APCS APLP1 APLP2 APOB APOE APOL1 APOM APP ARHGAP4 ATP6AP1 AXL AZGP1 B2M B4GAT1 BCAN BPNT2 C1RL C3 C4B C4BPA C5 C9 CA10 CA11 CACNA2D1 CADM2 CADM3 CADM4 CANX CARTPT CD44 CD5L CDH13 CDH2 CDH6 CFHR2 CFL1 CGREF1 CHAD CHGB CHI3L2 CHL1 CKB CLEC3B CLSTN1 CLSTN3 CLTC CLU CNDP2 CNP CNTN1 CNTN2 CNTNAP2 CNTNAP4 COL14A1 COL18A1 COL1A1 COL4A1 COL6A1 COLEC12 CPE CPN2 CRTAC1 CSF1R CSPG5 CST3 CTBS CTSH CXADR CYTL1 DAG1 DDAH1 DGCR2 DIPK1C DNAH8 DNER DPYSL2 DPYSL3 DST ECM2 EFEMP1 EFEMP2 EFNB3 ENO1 ENO2 EPHA4 FAM3C FBLN5 FGFR1 FLNA FRRS1L FSCN1 FSTL1 FSTL5 GAA GALC GALNT10 GANAB GAPDH GDI2 GFAP GFRA2 GLG1 GLOD4 GM2A GOLIM4 GOT2 GPC1 GPI GSN GSTO1 H2AZ2 H2BC15 H3-3B H4C1 HGFAC HNRNPA2B1 HP HPRT1 HS6ST3 HSP90AA1 HSP90AB1 HSPA13 HSPA1A HSPA8 ICAM5 IDH1 IFITM3 IGF2 IGFALS IGFBP2 IGFBP4 IGFBP5 IGFBPL1 IL18BP ITIH1 JUP KRT17 KRT78 L1CAM LAMC1 LAMC3 LCAT LDHA LILRA1 LINGO1 LMAN2 LRG1 LRP8 LRRTM2 LTBP2 LY6H LYVE1 MAP1B MASP1 MDH2 MEGF8 MIF MMP2 NBL1 NCAM1 NCAN NDRG2 NEGR1 NELL2 NEO1 NLGN1 NLGN2 NME1-NME2 NPM1 NPTXR NRCAM NRXN1 NRXN2 NRXN3 NSF NTM NTRK2 NXPH4 OGN OLFM2 OLFML2A OLFML3 OPCML OTOF PARK7 PCDH9 PCDHGC3 PCOLCE PCSK1N PDCD6IP PEBP4 PENK PGAM1 PGD PGK1 PGM1 PI16 PIK3IP1 PKM PLD3 PLD4 PLEC PLP1 PLTP PLXDC2 PLXNA3 PLXNB2 PNOC POMGNT1 PPIA PPIB PRDX1 PRDX2 PRDX6 PRNP PSAP PTGDS PTMA PTMS PTN PTPRG PTPRR PTPRS PTPRZ1 RARRES2 RBP4 RGMA RNASE1 RNASE4 RTBDN RTN4R SAA4 SCG2 SCG3 SCN3B SCUBE2 SDF4 SEMA6A SEMA7A SERPINE2 SERPINI1 SHBG SLC25A6 SLIT1 SLITRK1 SMPDL3B SOD1 SORCS3 SPARC SPARCL1 SPINT2 SPOCK1 SPON1 SPTA1 SPTAN1 SPTBN1 SST ST6GAL2 SUMO3 TAFA5 TALDO1 TF TGFBI THBS1 THBS4 TIMP1 TIMP2 TKT TNFRSF21 TPM3 TPPP3 TUBA1A TUBB3 UBB VASN VCL VGF VIM VSTM2A VSTM2B WFDC2 XRCC5 XXYLT1 YWHAE YWHAG YWHAQ YWHAZ

Column: 41598_2024_71738_MOESM6_ESM.xlsx-DEPs_LMS_-_vs_HC-Unnamed_4
Genes (309): AARS1 ACAN ACTG1 ADAM22 ADGRB2 AEBP1 AGRN AK1 ALAD ALDH9A1 ALDOC ANK1 ANXA2 ANXA5 ANXA6 APCS APLP1 APOB APOC3 APOE APP ARHGDIA ARMH4 ATP1A1 ATP1B1 ATP2B2 ATP5F1A AZGP1 B2M B3GNT2 BCAN BLVRB BPNT2 BTD C16orf89 C1R C1S C3 C4B C4BPA CA1 CA11 CA2 CADM1 CADM3 CADM4 CALM2 CAMK2A CAT CBR1 CD109 CD14 CD44 CD59 CD5L CD81 CDH13 CDH2 CDH6 CEL CFHR2 CGREF1 CHGA CHGB CHL1 CKB CLDN11 CLEC3B CLSTN1 CLSTN3 CLTC CLU CMBL CNDP2 CNP CNTN1 CNTN3 CNTNAP2 CNTNAP4 COL1A1 COL1A2 COL3A1 COL6A1 CPN1 CRTAC1 CRYAB CST3 CTNNB1 CTSH CUTA CYTL1 DAG1 DEFA3 DIPK1C DNER DPYSL2 DST DSTN ECM1 ECM2 EEF2 EFEMP2 EFNB3 ENO1 ENO2 EPHA4 EPHA5 EPHB6 ESD EXTL2 F5 FAM3C FKBP1A FLNA FN1 FSTL1 GAA GALC GALNT10 GALNT2 GAPDH GDI2 GFAP GFRA2 GLG1 GLUD1 GM2A GNB1 GPC1 GPI GPR37L1 GSN GSTM3 H1-3 H2BC15 H3-3B H4C1 HAGH HBB HBD HK1 HNRNPA2B1 HPRT1 HS6ST3 HSP90AA1 HSP90AB1 HSPA1A HSPA5 HSPA6 HSPA8 HSPB1 HTRA1 HVCN1 HYAL1 HYOU1 ICAM5 IDH1 IGFALS IGFBP4 IGFBP5 ISLR JAM2 JCHAIN L1CAM LDHB LFNG LGALS1 LINGO1 LMAN2 LSAMP LUM LYVE1 MAN2A1 MAP1B MAPK1 MASP1 MBP MDH2 MEGF8 MELTF METRN MINPP1 MMP2 MSN NAGLU NBL1 NCAM1 NCAN NDRG2 NELL2 NEO1 NHERF1 NICOL1 NLGN1 NLGN2 NME1-NME2 NRCAM NRXN1 NRXN2 NRXN3 NSF NTM NUCKS1 NXPH4 OGN OLFM2 OLFML3 PACSIN1 PAM PAMR1 PARK7 PCDH9 PCOLCE PENK PGAM1 PGD PGK1 PGM1 PI16 PIK3IP1 PKM PLEC PLP1 PLXDC1 PLXDC2 PLXNB2 PNP PODXL2 PPIA PPIC PPP3CA PRDX1 PRDX2 PRDX6 PRRT3 PSMB5 PTMA PTMS PTPRR PTPRS PTPRZ1 QDPR RAB11B RAB1A RAB6A RAN RGMA RIDA RNASE4 ROBO1 RTBDN SCG2 SCG3 SCN3B SDF4 SELENBP1 SEMA3G SEMA6A SEMA7A SERPINA4 SERPINE2 SEZ6L2 SFRP1 SGSH SLC25A3 SLC25A6 SLC39A10 SLC4A1 SLIT1 SLITRK1 SORCS3 SPINT2 SPOCK2 SPON1 SPP1 SPTA1 SPTAN1 SPTB SPTBN1 SRI SST STXBP1 TALDO1 TF THBS1 TIMP1 TKT TMEM132A TNFRSF21 TNXB TPI1 TPM1 TPM3 TPPP3 TREM2 TUBA4A TUBB3 UBA1 UNC5D VGF VIM VSTM2B WFDC2 WFIKKN2 XXYLT1 YWHAE YWHAG YWHAQ YWHAZ

Column: 41598_2024_71738_MOESM6_ESM.xlsx-DEPS_LMS_vs_LMS_--Unnamed_4
Genes (40): ALB ANXA5 ANXA6 ARHGDIA C9 CA2 CANX CD44 CD81 CHAD CLIC6 COL6A1 CPE CPN2 CTBS CTNNB1 DEFA3 DGCR2 EFEMP1 HP IGF2 KRT78 LAMC3 LTBP2 MMP2 NPEPPS PCSK1N PKM PODXL2 RBP4 SELENBP1 SERPINA7 SERPINI1 SHBG SPOCK2 ST13 TAFA5 TNC TPM3 XRCC5

Column: 41598_2024_71738_MOESM6_ESM.xlsx-DEPs_LMS_vs_LMS_-_vs_HC-Unnamed_4
Genes (314): A1BG AARS1 ABHD12B ACAN ACTG1 ADAM22 ADGRL3 AGRN AGT AJAP1 ALB ALCAM ALDOC ANK1 ANXA2 ANXA5 ANXA6 AP2B1 APCS APLP1 APOB APOE APOL1 APP ATP2B2 ATP5F1A ATP6AP1 AZGP1 B2M B3GNT2 B4GAT1 BCAN BLVRB BPNT2 C16orf89 C2 C3 C4B C4BPA C5 C9 CA10 CA11 CA2 CACNA2D1 CADM2 CADM3 CADM4 CANX CARTPT CAT CD109 CD14 CD44 CD5L CDH13 CDH2 CDH6 CFHR2 CFL1 CGREF1 CHAD CHGB CHI3L2 CHL1 CKB CLEC3B CLSTN1 CLSTN3 CLTC CLU CMBL CNDP2 CNP CNTN1 CNTNAP2 CNTNAP4 COL18A1 COL1A1 COL6A1 COLEC12 CPN2 CRTAC1 CSF1R CSPG5 CST3 CTBS CTSH CTSO DAG1 DGCR2 DIPK1C DNER DPYSL2 ECM1 EEF2 EFEMP1 EFEMP2 EFNB3 ENO1 ENO2 EPHA4 ESD FAM3C FBLN5 FGFR1 FLNA FSTL1 GALC GALNT10 GALNT11 GALNT2 GAPDH GDI2 GFAP GFRA2 GLG1 GLOD4 GLUD1 GM2A GNAO1 GNB1 GOLIM4 GOT2 GPC1 GPI GPR37L1 GSN GSR GSTM3 GSTO1 H1-3 H2AZ2 H2BC15 H3-3B H4C1 HBD HGFAC HNRNPA2B1 HP HPRT1 HS6ST3 HSP90AA1 HSP90AB1 HSPA13 HSPA8 HSPB1 HSPD1 HVCN1 ICAM5 IDH1 IFITM3 IGF2 IGFALS IGFBP4 IGFBP5 IGFBPL1 IL18BP ISLR KIAA1549L KRT17 KRT78 L1CAM LAMC3 LFNG LILRA1 LINGO1 LMAN2 LRG1 LRP8 MAN2A1 MAP1B MAPK1 MASP1 MEGF8 MELTF METRN MMP2 NBL1 NCAM1 NCAN NDRG2 NEGR1 NELL2 NEO1 NICOL1 NLGN1 NLGN2 NME1-NME2 NPM1 NRCAM NRXN1 NRXN2 NRXN3 NTM NTRK2 NUCKS1 NXPH4 OGN OLFM2 OLFML3 OPCML PACSIN1 PAM PARK7 PCDH9 PCDHGC3 PCOLCE PCSK1N PENK PGAM1 PGD PGK1 PGM1 PI16 PIK3IP1 PKM PLD3 PLD4 PLEC PLP1 PLTP PLXDC2 PLXNA3 PLXNB2 PNOC PNP POMGNT1 PPIA PPIB PPIC PPP3CA PRDX1 PRDX2 PRDX6 PRNP PSMA7 PTMS PTN PTPRG PTPRR PTPRS PTPRZ1 RAB11B RAB1A RAN RARRES2 RBP4 RGMA RIDA RNASE1 RNASE4 ROBO1 SCG2 SCG3 SCN3B SDF4 SELENBP1 SEMA3G SEMA6A SEMA7A SERPINE2 SERPINI1 SHBG SLC25A3 SLC25A6 SLC38A10 SLC4A1 SLIT1 SLITRK1 SORCS3 SPARCL1 SPINT2 SPOCK1 SPON1 SPTA1 SPTAN1 SPTB SPTBN1 SRI SST ST6GAL2 STXBP1 SUMO3 TAFA5 TALDO1 TF TGFB2 THBS1 THBS2 THBS4 TIMP1 TIMP2 TKT TNFRSF21 TNXB TPI1 TPM3 TPPP3 TUBA4A UBA1 UNC5D VASN VGF VIM VSTM2A VSTM2B WFDC2 XRCC5 XXYLT1 YWHAE YWHAG YWHAQ YWHAZ
